Paper: PMC8486818
Gene lists read by software from the paper's tables and supplementary files (Rummagene). Names were converted to human gene symbols, whatever the organism studied; row order is not kept.

Column: 41598_2021_98031_MOESM1_ESM.xlsx-GSE84846stageIvsIIDEGs-Gene_symbol; 41598_2021_98031_MOESM1_ESM.xlsx-GSE84846stageIvsIIDEGs-Gene_symbol_1
Caption: for grades I and III is 40 and for grades I and IV is **1**  Supplementary Information 1
Genes (23): CXCL9, RPS4Y2, AGR2, SCARA5, STATH, ADGRE1, CCN5, HLA-DQA2, PIP, RPS4Y1, HMBOX1, TFPI2, MUC7, CSF3, POTEM, DDX3Y, PLAC8, PRG4, ATP2C2, TNNT1, HLA-DRB3, HLA-DQA1, CD70

Column: 41598_2021_98031_MOESM1_ESM.xlsx-GSE84846stageIvsIIDEGs-GSTO2
Caption: for grades I and III is 40 and for grades I and IV is **1**  Supplementary Information 1
Genes (9): CXCL5, GSTO2, NEFL, ALDH1L1, CCL20, COMP, CXCL8, GABRP, PITX2

Column: 41598_2021_98031_MOESM1_ESM.xlsx-GSE84846stageIvsIIIDEGs-Gene_symbol
Caption: for grades I and III is 40 and for grades I and IV is **1**  Supplementary Information 1
Genes (37): CT45A5, SPRR2G, ALDH1L1, SOHLH1, CT45A1, FAM25A, MAGEA9, GABRP, KLK7, FLG, CXCL5, CXCL8, CHP2, GAGE7, PROK2, PITX2, KRT16, KRT4, CDH16, CTAG1A, COMP, PRG4, GSTO2, H1-1, KRT13, PGLYRP4, CCL20, KLK5, CRNN, LCE3A, PRSS21, SPINK7, SPRR1B, MAGEA1, PRAME, NEFL, KRT6B

Column: 41598_2021_98031_MOESM1_ESM.xlsx-GSE84846stageIvsIIIDEGs-DDX3Y
Caption: for grades I and III is 40 and for grades I and IV is **1**  Supplementary Information 1
Genes (7): HLA-DQA1, HLA-DRB3, CD70, HLA-DQA2, RPS4Y1, CSF3, CXCL9

Column: 41598_2021_98031_MOESM1_ESM.xlsx-GSE84846stageIvsIVDEGs-Gene_symbol
Caption: for grades I and III is 40 and for grades I and IV is **1**  Supplementary Information 1
Genes (164): MYOZ3, FAM25A, HSPB3, TCAP, ACTN2, POTEB3, MYH8, TRIM63, AMPD1, CA3, MEF2C, CRNN, CKM, SRPK3, SGCG, POTEE, CMYA5, LRRC39, ANK1, MMP3, NRAP, P2RY14, OLFM4, CSRP3, MYH7, AOX1, POTEM, MYH6, TNNI2, NEB, RRAD, PPP1R1A, CRLF1, FHL1, PRAME, SYNPO2, KRT4, LDB3, MYOT, TNNC1, KLK5, SYNPO2L, MYL11, RBM24, ATP2A1, TTN, MYOM2, MAGEA1, PPDPFL, LMOD2, TMEM38A, PRG4, COL11A1, RGS5, ITGB1BP2, MYBPH, MLIP, MAGEA9, ANGPTL1, CASQ1, HDC, THBS4, HSPB7, ITIH4, GDF10, MYBPC2, PDE4DIP, ENDOU, DHRS7C, MYH3, MYH2, APOBEC2, TGM3, CXCL13, MYL2, MYLK2, SGCA, ANKRD23, AKR1C1, DDIT4L, UNC45B, PSPH, MYH1, WDR72, XIRP2, EMCN, DNAH14, AGBL1, CAV3, KCNA7, SPRR1A, DES, CORO6, SELE, TNNT3, SMPX, DUSP26, SPTB, PLN, GALNT16, HRC, PRUNE2, TXLNB, CCL21, LMOD3, CHGB, TMPRSS11B, PRSS21, TNNT1, CHRDL2, MB, CACNB1, PLA2G3, TGM1, MYBPC1, KLHL41, PDLIM3, NELL1, ACTA1, PCSK1, CACNG6, ITGA7, MYOZ1, TPM1, TMOD4, ANO5, ATP1A2, EEF1A2, ARPP21, RBFOX1, CASQ2, POTED, ASB5, MYOC, SPINK5, PYGM, MYOZ2, KRT13, MYOM1, SPRR2G, PRKAG3, FITM1, DEFB103B, IL36G, TNNC2, ACTC1, PPP1R3C, HHATL, SLN, PGAM2, MMRN1, HJV, DLK1, MUSTN1, CACNG1, SMTNL2, ENO3, STAC3, MYL1, MYF6, CKMT2, TNNI1, SFRP1, SELP

Column: 41598_2021_98031_MOESM1_ESM.xlsx-GSE84846stageIvsIVDEGs-SELE
Caption: for grades I and III is 40 and for grades I and IV is **1**  Supplementary Information 1
Genes (46): HDC, CACNG6, MYL11, SELE, MEF2C, CAV3, ACTN2, PSPH, PLN, MYH1, MYH8, TNNC2, CA3, PYGM, PGAM2, MYLK2, TPM1, THBS4, SELP, ENO3, SFRP1, CCL21, AMPD1, CXCL13, AKR1C1, MYL2, PLA2G3, ATP2A1, PRKAG3, CACNB1, CKM, MMP3, MYH3, PPP1R3C, APOBEC2, MYH6, ITGA7, COL11A1, PPP1R1A, AOX1, TNNC1, ACTC1, MYH7, CACNG1, MYH2, ATP1A2

Column: 41598_2021_98031_MOESM1_ESM.xlsx-DEGsAll37991-FAM221A
Caption: for grades I and III is 40 and for grades I and IV is **1**  Supplementary Information 1
Genes (323): SCIN, KAZALD1, MAB21L4, GADL1, GRIA2, SOX10, CYP4B1, PRELP, MYBPC1, PGAM2, ATP13A5, CIDEC, CP, SERPINA5, GAS2, PPP1R1A, RPS6KA6, CES1, MT3, SLITRK5, GFRA1, MYH6, KRTAP11-1, C6, SNAP91, ENTREP1, IRX6, ADGRB3, B3GALT5, ANGPTL5, LMO3, PLCXD3, TSPAN8, C7, LONRF2, VIT, CKMT2, PPP1R3A, KLHL41, NRAP, CDH10, SMYD1, SNX31, OGN, SGCG, OSR1, BTC, OXGR1, MLANA, CDO1, CA8, IDI2, UGT1A6, CYP11A1, EDN3, CRNN, FBP2, LRRC7, ADIPOQ, ZBTB16, SMPX, ACTA1, CD36, GPT, LINGO4, BPIFB1, FAM184A, AQP7, ZG16B, INSYN1, AGTR1, ADH1B, ALKAL2, MYLK3, STAB2, TF, OCA2, DKK4, SIM2, FSD2, LRRC4C, UNC5D, CYP4F12, SLC5A7, MUCL3, PMP2, KRTAP13-2, LHCGR, F10, MYH2, GSTA1, NLGN1, MYOZ3, PRKAA2, C1QTNF7, ATP2A1, LVRN, ADH1A, CEACAM7, IL36A, AMPD1, PLD5, F8, FGF10, CSN3, SBSPON, PTGIS, MSTN, SLITRK3, TYRP1, TMPRSS11B, TRPV6, ZIM2, CHST9, CA4, SH3GL2, CCDC178, ACADL, CNTFR, CAMK2B, TCAP, ANK2, ROBO2, FMO2, TCEAL2, MAL, KLHL40, PCOLCE2, KCNJ16, SCN7A, SCGB1D2, PROM1, CCDC110, SERPINI2, CYP2F1, LRRC26, KCNAB1, GREM2, SCRG1, SLC36A2, TMPRSS2, CRISP2, PLA2G2A, ASB15, ENPP5, DLG2, KRT3, MUC21, GDF10, LMX1A, AADACL2, FGF14, DCT, ASB12, FAM3D, PPARG, PIGR, ENPP6, MYL11, KBTBD12, CD300LG, SLN, COX6A2, TMEM100, FHL2, RPRML, PLAAT1, NR3C2, ANGPTL7, TYR, NSUN7, DGKB, TFAP2B, PIP, RPRM, SCGB2A1, SLC6A4, NEXMIF, CDH12, HMGCLL1, CRTAC1, CTTNBP2, MYH7, S100A1, PPP1R1B, WDR49, PPP1R9A, GATM, MGST1, CLDN10, ANKS1B, FITM1, RORB, MYL2, EYA1, FAM107A, GRIN3A, AMOT, NME5, TNNC1, MYOT, IL17D, CILP, OPRPN, KRT4, UPK1A, FAM3B, UGT1A7, NDNF, SYNGR1, FNDC5, PACRG, MUC7, TMEM74, TOX3, KRTAP3-2, ADH1C, MLXIPL, GPC3, ALDH1A2, TLX1, STXBP6, ARHGEF26, ASPA, MYL1, ATP6V0A4, XKR4, AQP4, ZFP28, KRT222, ATP1A2, MB, HLF, PLP1, PPARGC1A, CALML6, ELANE, FAIM2, COBL, CASQ1, KRT76, ECRG4, KCNT2, SLC25A21, SLC27A6, PEG3, ODAM, STATH, CRISP3, TMOD4, GALNT16, RIC3, ADAMTS19, APOBEC2, GSTM5, TFF3, XIRP2, FAM149A, CHRDL1, TMEFF2, LRP1B, MLIP, ZDHHC15, MYOC, TNMD, ELF5, KRT36, GLB1L2, ANO5, TNNC2, HJV, LGI1, CSRP3, PGM5, COMP, SORCS1, WNK4, MAPT, BPIFB2, HTN1, HMGCS2, DPT, THRSP, YBX2, ABO, DLK1, IGSF10, MYOM1, LAMB4, PYGM, CKM, CLDN8, CADM2, LRFN5, KRT84, PPDPFL, MYRIP, ART3, LRTM1, BCO1, CAB39L, CYP4Z1, ESRRG, FGF7, PI16, CACNB4, TNNI2, SLC4A4, C9orf152, OTC, PCDH20, CLGN, FUT6, ASB10, DYNAP, PCP4, AADAC, KEL, CAPN9, FYB2, IGSF1, ACSM3, RANBP3L

Column: 41598_2021_98031_MOESM1_ESM.xlsx-DEGs2FC37991-Gene_symbol
Caption: for grades I and III is 40 and for grades I and IV is **1**  Supplementary Information 1
Genes (453): LRP1B, ENPP5, MLIP, LMX1A, DLL3, NSUN7, RIC3, CYP4Z1, ZPLD1, SCIN, PPP1R1A, OPRPN, MYBPC1, TMPRSS2, DGKB, LRRC4C, ADH1C, GRIN3A, SCGB1D2, NEXMIF, DCT, PDPN, ZIC2, CA8, TDO2, S100A1, SNAP91, LAMA1, ZNF114, HMGA2, ACADL, SLC26A11, XIRP2, EVA1A, KRT3, RPRML, LY6K, PCOLCE2, NDNF, SATL1, TAGLN3, TF, ANKS1B, FAM221A, LHX1, CAMK2B, CLSTN3, SIM2, CDO1, C9orf152, MFAP2, ASB15, CCDC110, AQP7, H4C9, PLCXD3, PAEP, CAPN9, SOX10, LRFN5, HJV, CSMD3, GNA12, EDN3, FUT6, ELANE, KLHL40, PGM5, HTN1, ASB12, SMPX, COL4A6, ZG16B, CA9, OSR1, KCNT2, CST1, MAGEA4, PPDPFL, KRTAP13-2, SACK1A, LMO3, C6, SCRG1, DYNAP, AADAC, SNX20, CYP11A1, LRRC7, PLA2G2F, FSD2, PLAAT1, LVRN, ENTREP1, TNNI2, MMP1, HOXC4, TMPRSS11B, HOXB7, VIT, GADL1, HOXA5, ANK2, HMGCLL1, SBSPON, PPP1R3A, STAB2, ALKAL2, TOX3, PLD5, PPARGC1A, KRT4, ADAMTS2, UGT1A6, OGN, MUC7, ZIM2, PCDH20, AMOT, SMYD1, MYOC, PCP4, TCEAL2, BCO1, MUCL3, SH3GL2, CLMB, HOXD10, CCDC178, PMEPA1, IGSF10, TMEM92, ATP1A2, ESRRG, ADH1B, ATP13A5, SHC1, ADIPOQ, ROBO2, CRISP3, PLP1, MYL11, MYOM1, TNNC1, TMOD4, TENM2, GLIS2, CDH10, FAM149A, AGTR1, MMP11, AGRN, ODAM, MMP9, LAMA3, GNGT1, CMPK2, TNFRSF6B, GRIA2, LRRC26, DKK4, CNTFR, GOLGA7B, CSRP3, CES1, CLDN10, DHRS2, PEG3, TFAP2B, CDH12, MGST1, MSC, ECRG4, THRSP, KRT75, CA4, GJB3, FGF14, PMP2, KCNJ16, MGAT4B, EYA1, RORB, ALDH1A2, TLX1, PPP4R4, KRT84, FEZ1, KCNAB1, TYR, SPP1, ASPA, MYL2, UPK1A, IL12RB2, NXPH4, ADAM12, RPS6KA6, CD300LG, LGI1, BPIFB1, CCL11, MYL1, MMP10, EPHB2, MYH2, PROM1, S100A7A, CSN3, RANBP3L, TRPV6, TSPAN8, ACSM3, RPRM, PLA2G2A, CDKN2A, IGFL2, TMEFF2, LINGO4, CYP2F1, BPIFB2, CXCL9, PKMYT1, ADAMDEC1, ZFP28, TNFRSF18, KRT222, ART3, CSF2, FAM3B, GDF10, SLC27A6, PYGM, CTTNBP2, OAS2, LAMC2, MAB21L4, MB, IGSF1, SMTN, SCN7A, IDI2, ANO5, CALML6, PGAM2, RTP3, SERPINA5, ATP6V0A4, FHL2, SLN, SLC36A2, FBLIM1, CRTAC1, CKM, SERPINA9, KAZALD1, SLC25A21, GALNT16, KRTAP3-2, MAPT, WNT7A, CCN4, PLAU, CACNB4, SNX31, FAM184A, CCNA1, CEACAM7, ABO, FAM3D, LHCGR, BTC, ATP2A1, ADH1A, ELF5, HAS3, TNFRSF12A, FBP2, GLB1L2, GPRIN1, SLC44A5, SLCO1B3, CXCL13, MMP12, SLC4A4, PROC, IL17D, CILP, INSYN1, DLG2, HMGCS2, CTSC, CIDEC, CD36, FMO2, SLITRK3, COMP, FGF7, SOX11, CREG2, UNC5D, GFRA1, FAM107A, STX1A, KRT36, UHRF1, FNDC5, AADACL2, IL36A, LAMB4, PIGR, NLGN1, MSTN, SGCG, GRP, OXGR1, AQP4, NLRP7, CDH3, TMEM74, STXBP6, AMPD1, ITGA3, PTHLH, KLHL41, F8, CALB1, MUCL1, FITM1, MYH6, TCIRG1, CRNN, MAPKBP1, ACTA1, TH, ZDHHC15, GPC3, COX6A2, MLXIPL, MMP13, ELAVL2, HLF, ISLR, SCGB2A1, KEL, SUN3, PRELP, WDR49, BATF2, XKR4, PPARG, ENPP6, COL10A1, PLEC, HOXC8, ADGRB3, SLITRK5, MUC21, DLK1, LRTM1, RUNDC3A, TNNC2, GSTA1, NRAP, MMP7, SERPINI2, CHST9, CADM2, UGT1A7, TCAP, C1QTNF6, ARHGEF26, CP, ANGPTL7, GAS2, CXCL11, LONRF2, GPT, TYRP1, GREM2, MYLK3, KRT76, NR3C2, IRX6, HASPIN, CLGN, SLC5A7, OTC, PRKAA2, DPT, MT3, IKBIP, PI16, SLC6A4, CYP4B1, MLANA, MYOZ3, CASQ1, OCA2, F10, PIP, TMEM100, TFF3, HOXA11, SPRR4, PTGIS, C1QTNF7, OASL, CLDN8, ADAMTS19, CRISP2, PACRG, ANGPTL5, ATP6V0D2, NME5, KRTAP11-1, YBX2, WNK4, SYNGR1, CHRDL1, STATH, IFI6, ZBTB16, GATM, C7, PPP1R1B, FAIM2, TM4SF19, APOBEC2, SERPINE1, MAL, TNMD, MYOT, CAB39L, COBL, CYP4F12, ITGAX, MYH7, SPHK1, MYRIP, KBTBD12, TRIML2, GSTM5, FGF10, SORCS1, CKMT2, ENKUR, ASB10, FYB2, B3GALT5, PPP1R9A, COL4A5, ESM1

Column: 41598_2021_Article_98031.nxml--Genes
Caption: Overall, 95 genes appear significant in case of head and neck cancer and STC2, PGK**1**  Top hypoxic genes with p-values ≤ 0.0013 and the associated pathwaysHGFPGK1TGFB1SERPINE1P4HA1CDK2PFKMHK1ELK4L1CAM
Genes (10): PGK1, L1CAM, ELK4, TGFB1, SERPINE1, HK1, CDK2, PFKM, HGF, P4HA1
